Paper: PMC6556047
Source: Rummagene, which extracts columns of genes from supplementary tables. Genes are given as human symbols even where the study used another organism, and not in the table's order.

Column: 13045_2019_Article_748.nxml--SiRNA_targets
Caption: tested for preclinical trials. SiRNAs are a class of synthetic short double-stranded RNAs with **2**  Ongoing clinical trials with identified siRNAs in cancer (ClinicalTrials.gov.)VEGFMYCPD-L1PD-L2Mutated KRASPKN3EphA2LMP2LMP7MECL1APN401PLK1M2AHRB4GALNT3BCL-B
Genes (7): PLK1, AHR, VEGFA, BCL2L10, PKN3, B4GALNT3, MYC
